Gene lists read by software from the paper's tables and supplementary files (Rummagene). Names were converted to human gene symbols, whatever the organism studied; row order is not kept.

Genes (16): BIRC5, CDC25C, CXCL12, TOP2A, NUSAP1, KIF2C, RACGAP1, FOS, SPC24, PRC1, BUB1, CDK1, CDC20, KIF20A, CEP55, CCNB2
Column: or-38-05-2607.nxml--Gene_symbol
Caption: degrees ≥10. The names, abbreviations and functions for these hub genes are shown in **Table III**  Functional roles of 16 hub genes with degree ≥10BIRC5BUB1CCNB2CDC20CDC25CCDK1CEP55CXCL12FOSKIF20ANUSAP1KIF2CRACGAP1PRC1SPC24TOP2A

Paper: PMC5780015
